Paper: PMC11853333
Source: Rummagene, which extracts columns of genes from supplementary tables. Genes are given as human symbols even where the study used another organism, and not in the table's order.

Column: 13073_2025_1439_MOESM2_ESM.xlsx-Table_S1_HPBS_genes-Unnamed_3
Genes (392): HSPA8, CYCS, GDF15, DONSON, UFM1, AEN, CRYBA1, PSMD6, DYRK2, KLF4, FTL, HSP90AB1, RPS2, TUBB2A, GNPDA2, PCF11, MORF4L2, SERPINB5, ATXN7L3B, IDI1, RAP2B, DAZAP2, CCDC59, PSMA3, PTRH2, SLC25A41, SDC4, OSER1, CST3, ASTE1, RBM39, GPX2, BBC3, TPT1, SFPQ, SQSTM1, RPL37A, HMGB1, DNTTIP2, RPL12, CEBPG, KLF6, LSMEM2, SLC30A1, NQO1, FOXA1, ZRANB2, RPL36A-HNRNPH2, HNRNPA1, ZFP36L1, MYLIP, ANKRD37, HERPUD1, RPLP0, CCNT2, MCL1, SEC61G, NOP16, FAM120AOS, PNRC1, C12orf57, GCLM, VSIG4, FBXO30, TMEM243, YWHAG, NACA, AHR, PLSCR1, NOP56, CCNK, SIAH1, ACP2, BTG3, PRDX1, RPL22L1, RPL5, SRSF10, CKS2, ING1, RANBP6, RPL32, DDIT4, RPLP1, HNRNPH1, BTG1, TCAF1, XBP1, HNRNPU, NFKBIZ, SUB1, RHOB, NANOS1, COX20, CDKN2AIP, PLK2, FBXO5, TOB1, TMEM265, RDH5, TAF9B, CD164, SNRPB2, ISG20, TTC19, RPL36AL, CHCHD7, SON, GNRH1, CEBPA, MAP1LC3B, CTNNB1, RABGGTB, HSPA9, NFKBIA, SVIP, SLC2A1, TMEM126A, RBMX, FUBP1, BAMBI, BRI3, NDUFB10, WBP11, KLF3, CREBZF, MMACHC, MDM2, RAN, RPL37, IDH3B, HAPSTR1, U2AF1, ERP29, CCNA2, RPL13A, EXOSC8, CD55, TRNT1, SSR3, LDHB, BRD2, METTL23, TMSB4X, RPS6, NABP1, KPNA2, EDN1, HNRNPAB, PHYKPL, KRT18, ZNF770, CDV3, SLC38A2, ODC1, MAT2A, EIF4A2, ENO1, SLC35B2, RPS20, SRSF3, USP38, NFE2L2, GADD45A, SETD9, RPL26, RPL21, CHMP2B, HNRNPF, IRF2BP2, CHML, SRSF2, MMP1, EGR1, ERRFI1, PSTK, RPF1, NSUN2, PABPC1, RPS12, SH2D3A, RND3, CXCL2, CLDN4, HMBS, TXN, BTG2, ARGLU1, SLC2A3, SOX4, ATP1B1, GGCX, SIK1, S100A10, GPX3, ARL6IP1, IDH1, PPP1R10, JUND, TIPARP, MAL2, SLC7A11, NUDCD2, ROMO1, SOWAHC, CCNC, COX7C, ARL4A, HNRNPA2B1, RNPC3, ZBTB48, MSX2, IRF2BPL, SRSF7, MYC, SNAPC5, ID1, NR4A2, BEST1, RPL14, SRSF6, MTERF2, FLRT3, TARDBP, C19orf33, EIF1AX, TAX1BP3, TES, GPRC5A, NFE2L3, DDIT3, FOXQ1, FAM131A, GNG5, IER2, TXNDC17, ELF3, MARCKS, MASP2, CDKN1A, AMIGO2, HSPA13, MELTF, EIF4A1, EEF1A1, SERPINB1, ZFP36, NRBF2, DNAJC19, TSC22D1, MYL12B, PERP, CLN5, SERTAD1, GTPBP8, PGAM1, WDR38, RCN1, RPSA, ARL5B, DUSP1, ID2, PNRC2, HMGB2, THUMPD3, DDX3X, CKS1B, RFC4, SOX9, GAPDH, HNRNPC, TPR, COX11, FABP5, UBE2S, YWHAZ, UQCRQ, DHX9, CHMP1B, IL18, TLCD1, FUS, IDI2, TRIB1, BCL2L11, PITRM1, HSPA5, NFIL3, DNALI1, SDCBP, HEXIM1, PPM1M, NPM1, SLC25A6, TXNRD1, TLCD2, LURAP1L, KLF5, RPL15, GCLC, ANKRD10, ZFAND5, FTH1, CNOT7, RSRP1, C22orf39, MSH6, YBX1, TAF1D, PSMD7, EIF4G2, BHLHE40, HNRNPH3, RPL34, CEBPB, CALM1, TACSTD2, PPIA, CLK1, NUCLEOLIN, HMOX1, SRPRA, BCLAF1, ID3, NXF1, EXOSC9, GADD45B, IER5, HNRNPK, UQCRFS1, EME1, SLC25A36, ING3, DNAJB9, SERP1, HBP1, NEDD9, TM4SF1, CLDN1, CXCL8, RPS14, SPRY1, PTP4A1, IMPDH2, PPP1R15A, MRPL16, TMSB10, JUN, FAM8A1, CSDE1, S100A11, RPS3, GLA, SDR39U1, LDHA, MKNK2, SLC20A1, EZR, CRBN, GTPBP2, TIMM10B, RPL31, RPL41, SAP18, YTHDC1, UBE2D3, CLN8, EIF1, GZF1, SNF8, B2M, PMAIP1, HSP90AA1, KLF10, CCNL1, ZNF703, HNRNPA3, SPCS3, C6orf132, TUBB4B, ALDOA, UBE2N, SRSF5, RPS23, PTGR1, ZBED6, SOD1, SAT1, UBC, ANXA2, RPS9, IVNS1ABP
